Paper: PMC11700081
Source: Rummagene, which extracts columns of genes from supplementary tables. Genes are given as human symbols even where the study used another organism, and not in the table's order.

Column: 12672_2025_Article_1743.nxml-Table_1-Genename
Genes (63): ABCB10, ABCC1, ATXN7, BANP, CCDC66, CCS, CCT3, CDK6, CDK8, CDYL, CNIH4, COL1A1, COL6A3, CSPP1, CUL2, DDX42, EIF3I, EIF4G3, ERBB2, FADS2, FARSA, FAT1, FBXW7, FOXP1, GFRA1, HECTD1, HIPK3, ITCH, KLHL20, LARP4, LIFR, MAN2B2, MAT2B, MFN2, MTO1, MYLK, NOL10, NRIP1, PDK1, PER2, PIP5K1A, PITX1, PRKCI, PRMT5, PSMC3, RHOBTB3, RHOT1, RNF121, RSL1D1, SHPRH, SKA3, SLC71A1, SLC7A6, SMARCA5, SPARC, SPOPL, TADA2A, UBAP2, VAPA, VPS35L, YAP1, ZFR, ZNF609

Column: 12672_2025_1743_MOESM1_ESM.xlsx-Sheet1-Gene_Symbol
Genes (108): ABCC1, ACVRL1, ADAM9, AGFG1, ALDH1A2, ANKRD12, APLP2, ARHGAP12, ASPH, ASS1, ASXL1, BANP, CAMSAP1, CBL, CCDC66, CCT3, CD44, CDK6, CDK8, CDYL, CDYL2, CEMIP, COL1A1, COL6A3, CSE1L, CSNK1G1, CTNNA1, CUL2, DCLRE1C, DDX17, DDX42, DENND4C, DOCK1, EGFR, EIF3I, EIF4A2, EIF4G3, EPB41L2, ERBIN, FADS2, FAM120B, FARSA, FAT1, FBXW7, FMN2, FOXO3, GARIN1A, GLG1, GLIS2, GNB1, HERC4, HIPK3, HUWE1, IFT80, IREB2, ITCH, ITGA7, LACTB, LDLR, LRCH3, LRIG1, MAT2B, MBOAT2, METTL3, MFN2, NFATC3, NOL10, NOX4, NRBP1, NRIP1, NSD2, NUP214, PER2, PGS1, PITX1, PLCE1, PLXNB1, POLE2, PRKDC, PRMT5, PTK2, RAP1GAP, RHOBTB3, RNF121, SETD3, SFMBT2, SHPRH, SKA3, SLC30A7, SLC7A6, SMARCA5, SOX13, SP1, SPARC, SPOPL, STIL, STON2, TADA2A, TUBGCP3, UBAP2, USP25, USP3, UXS1, VAPA, VDAC3, WDR37, YAP1, ZNF609

Column: 12672_2025_1743_MOESM2_ESM.xlsx-Sheet1-Gene_Symbol
Genes (154): ABCC1, ADAMTS9, AFF2, AGO2, AKT3, ANO5, ARFGEF3, ARHGAP26, ARID1B, ARPC1B, ASAP2, ATAD1, ATL2, ATP2B1, ATXN7, BFAR, BICD2, CACNA2D1, CACTIN, CCDC66, CCDC9, CCS, CCT3, CD44, CEP128, CEP85L, CHD2, CHSY3, CNIH4, COL1A1, COL1A2, COL6A3, CORO1C, CUL2, CUL3, DCAF6, DLG1, DLST, DNA2, DONSON, DUSP16, EIF4G3, ELAVL1, ELOC, ERBB2, EXT1, FAM107B, FAM114A2, FAM53B, FANCM, FAT1, FBXW7, FGD4, FGGY, FN1, FNDC3B, FOXJ3, FOXP1, GRAMD1B, HAPSTR1, HECTD1, HIPK3, ITCH, JPT1, KHDC4, KIF4A, KLHL20, KLHL24, KRT7, LARP4, LIFR, LMO1, LMO7, LMTK2, MAN1A2, MAN2B2, MAP7D1, MAPK1, MAT2B, MFN2, MFNG, MGA, MIGA1, MRPS35, MTO1, MYCBP2, NBAS, NECTIN3, NEK6, NF1, NHSL1, NOTCH1, NRIP1, OSBPL10, PDSS1, PER2, PFKP, PGD, PGPEP1, PIP5K1A, PITX1, PRDM5, PRKCI, PRMT5, PRRC2B, PSMC3, RAB11FIP1, RAB3IP, RACGAP1, RANGAP1, RASA2, RBM33, REPS2, RHOBTB3, RNF11, RPL11, RPL15, RSL1D1, RUNX1, SANBR, SERPINB5, SETD2, SFMBT2, SHKBP1, SHPRH, SKA3, SLAMF6, SLC1A5, SLC71A1, SMAD4, SMAD7, SMARCA5, SMC3, SORT1, SPARC, SPECC1, SPOPL, TATDN3, THBS1, TMEM87A, TNFRSF1A, TNPO3, UBXN7, UGP2, UVRAG, VAPA, VIL1, VPS33B, VPS35L, XPO1, YAP1, YTHDF2, ZFR, ZNF609

Column: 12672_2025_1743_MOESM3_ESM.xlsx-Sheet1-Gene_Symbol
Genes (83): ABCB10, ABCC1, ABHD2, ADAMTS14, ADD3, ANAPC7, ASAP1, BACH1, BIRC6, CD53, CDK13, CDK8, CDYL, CFH, CGNL1, CORO1C, CSNK1G1, CSPP1, CTNNB1, DENND2B, DLC1, EIF4G3, FAM53B, FLNB, FOXP1, GFRA1, GPC3, GPRC5A, HECTD1, HIPK3, HPS5, KLHL20, LIFR, MACF1, MAF, MAN2B2, MAST1, MET, MFN2, MT2A, MTO1, MYLK, PABPC1, PALLD, PIGP, PIK3CB, PRDM2, PRKCI, PTGES3, PTGR1, PTPRM, RABGGTA, RHOT1, RSL1D1, SENP5, SHPRH, SLC22A1, SLC71A1, SLC8B1, SMARCA5, SMYD4, SNX27, SOD2, SOX4, SP3, SPINK1, SRSF4, TEX2, TMEM45A, TNFRSF1A, TPST2, TRAPPC6A, TRIM11, TRIM33, UBAP2, UBE2J2, UHRF1, VAPA, VPS35L, ZFAND3, ZFR, ZKSCAN1, ZNF566

Column: 12672_2025_1743_MOESM4_ESM.xlsx-Sheet1-Gene_Symbol
Genes (151): AASDH, ABCB10, ABCC1, ABCC4, ACACA, ACP6, ACVR2A, AKT3, ALDH4A1, ARFGEF2, ARHGAP10, ASPH, ATAD3B, ATF2, ATG9A, ATXN7, B4GALT2, BABAM1, BANP, BIRC3, BIRC6, BNC2, C3, CARM1, CCDC66, CCS, CD151, CD226, CDC25C, CDK14, CDK6, CDK8, CDYL, CEP83, CMPK1, CNIH4, COL1A1, CPA4, CRIM1, CSNK1G3, CSPP1, CTNNB1, DCUN1D4, DDX42, DHCR24, DICER1, EIF3I, EML1, EPSTI1, ERBB2, ESRP1, FADS2, FAM120A, FAM120B, FARSA, FAT1, FBXO7, FGFR1, FLNA, FNDC3B, FOXM1, FOXO3, FOXP1, FUT8, GFRA1, GLIS3, GRHPR, H4C5, HIPK3, HOMER1, IGF1R, IGF2BP3, ITCH, KIAA0586, KLHL20, KRABD5, LAMP1, LARP4, LDB2, LDLRAD3, LIFR, LIMK1, MACF1, MAGI3, MAN1A2, MAN2B2, MAT2B, MDM2, MEMO1, MET, MRAS, MTHFD2, MYLK, NDUFB2, NOL10, NSD2, NT5E, P2RX1, P4HB, PABPC1, PDK1, PDZD8, PGC, PI4KA, PIP5K1A, PITX1, POLA2, PRKCA, PRKCI, PRMT5, PSMC3, PTEN, PTK2, PTPRA, PUM1, RAD23B, RALB, RHOT1, RNF121, RNF13, SATB2, SEC31A, SFMBT2, SHPRH, SLC25A16, SLC26A4, SLC7A6, SMARCA5, SNAP47, SOX4, STK39, TADA2A, TCAIM, TINAGL1, TMEM39B, TSPAN4, TUBA1C, TUT7, TWIST1, UBAP2, UBR5, USP1, VANGL1, VAPA, VPS35L, XPO1, XPR1, YWHAZ, ZFR, ZNF609, ZNF91
